Gene lists read by software from the paper's tables and supplementary files (Rummagene). Names were converted to human gene symbols, whatever the organism studied; row order is not kept.

Genes (954): AADAT, AAK1, AAMDC, ABLIM1, ABR, ABRAXAS2, ABT1, ACAN, ACOX3, ACOXL, ACTBL2, ACTL6A, ACVR2A, ADAM10, ADARB2, ADCY2, ADCY8, ADGRL2, ADGRL3, ADGRV1, AFAP1, AGFG1, AGMO, AGO2, AHCYL2, AJAP1, AKAP10, ALCAM, ALDH1A2, ALDH1A3, ALG10B, ALG12, ALK, AMACR, ANAPC5, ANK1, ANK2, ANK3, ANKRD30B, ANO6, ANXA5, APBA1, APBA2, API5, APOB, APOBEC1, APOLD1, ARAP2, ARAP3, ARFGEF2, ARHGAP22, ARHGAP5, ARHGEF28, ARPIN, ARPIN-AP3S2, ART5, ASH1L, ASPH, ASTN1, ASTN2, ASXL3, ATG4C, ATXN1, ATXN1L, AUTS2, AXL, AZIN1, B3GAT1, B4GALT7, BARX1, BBS1, BCAP29, BCHE, BCL11A, BCL11B, BIN1, BLCAP, BMP2, BMP4, BMP7, BOD1L1, BPNT2, BPTF, BRD3, BTN3A2, BTNL2, BUD13, C1orf94, C3orf18, C6orf15, C7orf25, CA10, CACNA1A, CACNA1E, CACNB4, CACUL1, CALN1, CAMKK2, CARD18, CARMIL1, CBLB, CBLN2, CCDC12, CCL25, CCND2, CCSER2, CCT8L2, CD180, CD2AP, CD47, CD70, CDC40, CDC7, CDH11, CDH12, CDH13, CDH18, CDH19, CDH2, CDH4, CDH6, CDH8, CDH9, CDK13, CDK5RAP2, CDKAL1, CDSN, CELF2, CELF4, CENPC, CHD1, CHD2, CHN2, CHRM2, CHST5, CHST8, CIT, CITED2, CLCA2, CLINT1, CLSTN2, CMPK2, CMTM6, CNKSR2, CNNM2, CNTN3, CNTN4, CNTN5, CNTN6, CNTNAP5, COBL, COG5, COL21A1, COL22A1, COL28A1, COL4A2, COLGALT1, CPM, CPVL, CRB1, CRBN, CREB5, CRHR1, CRIM1, CRIPT, CRPPA, CSE1L, CSF3R, CSGALNACT1, CSMD1, CSMD3, CST7, CSTA, CTBP2, CTH, CTNNA1, CTNNA2, CTNNA3, CTNND1, CTNND2, CTPS1, CTSL, CTTNBP2, CTTNBP2NL, CUL1, CWF19L2, CXCL9, CYFIP1, CYP7B1, DAB1, DAD1, DAW1, DCC, DCPH1, DDAH1, DENND1A, DEPDC1, DGKI, DHX34, DIP2C, DKK3, DLC1, DLGAP1, DMC1, DNAH5, DNAJB9, DNAJC1, DNAJC10, DNAJC21, DNAJC24, DOCK1, DOCK10, DOCK3, DOCK4, DOCK8, DOK5, DOP1B, DPP6, DPY30, DPYSL5, DRD2, DSC3, DSCAM, DSCAML1, DSEL, DTHD1, DUSP5, DYNC2H1, DYNLRB2, DYRK1A, ECE1, EDEM1, EDIL3, EEF1E1, EFNA5, EGFLAM, EGFR, EGLN3, EIF4G3, EIPR1, ELFN1, ELMO1, ELOC, ENAH, ENC1, ENPP3, EPAS1, EPB41, EPHA5, EPHA7, EPHB1, EPSTI1, ERC2, ERCC6L2, ERMARD, ESR2, EXO1, EXT1, EYA1, EZR, FABP2, FAH, FAM120A, FAM120B, FAM174A, FAM20A, FAM241A, FANCL, FAT3, FAT4, FBXL17, FBXO21, FBXO33, FGF18, FGF9, FGL1, FHIT, FLRT2, FMNL2, FNDC3B, FOXA2, FOXN2, FREM3, FRK, FSHR, FSTL5, FTCDNL1, FTMT, FTO, G3BP1, GABBR1, GABRG1, GABRG2, GALNTL5, GAP43, GATA3, GCFC2, GET1, GHR, GHRHR, GIT2, GJA3, GLIS3, GLS, GNA14, GNAI1, GNGT1, GNPDA2, GOLM1, GON4L, GOT2, GPALPP1, GPC5, GPC6, GPCPD1, GPHN, GPR85, GPRC5B, GPRIN3, GRB14, GRHL3, GRIA1, GRID2, GRIK1, GRIK2, GRIN3A, GRM3, GRM8, GSC, GSDMC, GTF2IRD1, GUCY1A2, GYPE, H2BC11, H2BC4, H3-3A, H4C8, HABP2, HAS2, HAVCR2, HDAC9, HECW1, HEMK2, HIF3A, HIGD1A, HIPK2, HIVEP3, HJURP, HJV, HLA-B, HLA-DMB, HLA-DOB, HLA-DQA1, HLA-DQA2, HLA-DRA, HMCN1, HMGA1, HMGN1, HMGN4, HNF4G, HNRNPAB, HRH4, HS3ST1, HS6ST1, HTR4, HTR7, HTT, ID2, IER3, IFI27L1, IFI44L, IFITM3, IFT54, IKZF2, IL10RA, IL2RA, IL5, INPP4B, INPP5B, INTU, IRX1, IRX2, IRX3, ISL1, ITGA4, ITGB6, ITSN1, JRKL, KANK1, KCNA4, KCNC4, KCND3, KCNE4, KCNH2, KCNK10, KCNQ3, KCNQ5, KCNT2, KCNU1, KDM4C, KHDRBS3, KIAA1217, KIAA1958, KIF17, KIF27, KIF5C, KIR2DL4, KIRREL3, KLF12, KLF4, KLF9, KLHL1, KLHL20, KNG1, KPNA2, KRT19, KSR2, LARGE1, LCLAT1, LDB2, LDHC, LDLRAD4, LILRB4, LINGO1, LINGO2, LLPH, LMBRD1, LMF1, LMNA, LMNB1, LMX1A, LMX1B, LPIN1, LPP, LRFN2, LRFN5, LRIG1, LRIG3, LRP1B, LRRC32, LRRC4C, LRRC7, LRRIQ3, LRRTM3, LRRTM4, LRTM3, LSAMP, LSM3, LSM5, MACROD2, MAD2L1, MAF, MAFB, MAML2, MAML3, MAN1A2, MANEA, MANSC1, MAP1LC3C, MAP2, MAP2K1, MAP3K1, MAP3K7, MAPRE2, MARCHF8, MARCKS, MARK3, MAT2B, MBIP, MBNL1, MCC, MDGA2, ME1, MED1, MED10, MED13L, MED27, MEF2C, MEI1, MEIS1, MEIS2, MELK, METTL15, MEX3B, MEX3C, MGST2, MGST3, MICA, MICU1, MLN, MMRN1, MMS22L, MOBP, MOGAT1, MOGAT2, MPDZ, MST1R, MTOR, MTPN, MTUS2, MUC2, MYH11, MYO3A, NAB1, NAGK, NALCN, NAPB, NARF, NAV1, NCALD, NCAM2, NCOA3, NDST4, NDUFB4, NEBL, NECTIN3, NEDD4L, NEGR1, NETO1, NEUROD1, NFE2L3, NGF, NIPA1, NLGN1, NLGN4X, NLRP12, NLRP3, NMBR, NMRK2, NOL11, NPAS3, NPR3, NPS, NPY1R, NR1D2, NR2F2, NR3C1, NRCAM, NRG3, NRP1, NRSN1, NRXN1, NSUN3, NT5C1B, NT5C2, NTM, NUBPL, NUDT12, NUDT13, NUDT3, NUF2, NUP107, NUP205, NUP35, NUP88, NWD2, NXPH2, OAT, OLA1, OLFM4, OPCML, OPN5, OR11H1, OR11H12, OR12D3, OR14J1, OR2H1, OR2J3, OR5V1, ORAI1, OSMR, OTOL1, PABPC1L, PABPC4L, PACRG, PAMR1, PAPPA, PARD3, PARP8, PAX5, PBRM1, PBX3, PCDH15, PCDH17, PCDH7, PCDH9, PCK1, PCSK2, PCYT1A, PDCD6IP, PDE4B, PDE4D, PDGFA, PDIA5, PDX1, PEDS1, PEDS1-UBE2V1, PEX2, PHAX, PHF11, PHF14, PHF19, PHLPP1, PIK3C3, PIK3CB, PIK3CG, PIP5KL1, PKDCC, PKNOX2, PKP4, PLCE1, PLCG2, PLEKHA6, PLG, PLOD2, PNLDC1, PNPO, PNPT1, POGK, POLG, POLR1D, POM121L2, POP1, POT1, POTED, POU5F1, POU5F1B, POU6F2, PPARGC1A, PPP1R18, PPP2R2B, PPP2R2D, PPP2R5A, PPP3R1, PPP4R4, PRDM14, PRDM9, PRELID2, PRIM2, PRKACB, PRKAR2A, PRKD1, PRKD3, PRKG1, PRKN, PRKRIP1, PRL, PRPH2, PRSS1, PSEN2, PSMG1, PSORS1C1, PTBP2, PTBP3, PTCH1, PTGER3, PTK2, PTN, PTPRD, PTPRG, PTPRJ, PTPRM, PTPRS, PTPRT, PXDNL, PXYLP1, PYDC2, QDPR, RAB27B, RAB3GAP1, RABEP1, RAD51B, RALGPS2, RALY, RALYL, RANBP10, RANBP17, RAP1GAP2, RAPGEF6, RARB, RASAL2, RASGRF2, RASSF10, RASSF8, RB1CC1, RBFOX1, RBFOX2, RBM5, RBM6, RCBTB1, RCL1, RDH10, REEP3, REEP5, RELN, REM1, RERE, RGS6, RGS7, RGSL1, RHOJ, RHPN2, RIOK2, RMDN3, RNASEH1, RNASEH2B, RNF144A, RNF17, RNF183, ROBO1, ROBO2, ROBO3, ROCK1, RPL6, RPS10-NUDT3, RPS12, RPS6KA2, RPTOR, RRP12, RSF1, RSRC1, RTCA, RTEL1, RUNX1, RYBP, RYK, RYR2, RYR3, SALL3, SAMSN1, SAP130, SATB1, SDC1, SDK1, SEC16B, SEC24A, SEL1L, SEMA6A, SEMA6D, SENP2, SETD1A, SETD7, SF3A3, SGCD, SGCZ, SGK1, SHISA6, SHISA9, SI, SIL1, SIPA1L2, SLC10A2, SLC16A1, SLC16A3, SLC16A7, SLC17A3, SLC1A2, SLC22A23, SLC26A3, SLC4A3, SLC51A, SLC6A15, SLC6A4, SLC7A11, SLC9A8, SLC9A9, SLCO1B3, SLCO3A1, SLCO4C1, SLCO6A1, SLIT2, SLIT3, SLITRK3, SLITRK5, SLITRK6, SMARCA2, SMC1B, SMC2, SMIM12, SMOC2, SMPDL3A, SMYD3, SNRPC, SNRPN, SNTB1, SNX29, SOD3, SORBS2, SORCS1, SORCS3, SOX11, SOX17, SOX5, SP3, SP4, SPACA1, SPAG1, SPATS2L, SPECC1, SPRY2, SPTA1, SPTBN1, SRA1, SRFBP1, SRGAP2, SRP19, SRPK2, SRSF12, SSBP2, SSBP3, STAB2, STAG1, STAM, STAT1, STIM2, STK10, STK33, STMND1, STT3B, SUDS3, SUGP1, SULF1, SULT4A1, SUN2, SUPT16H, SUPT3H, SYNE1, SYNE2, SYNPR, SYT10, TAC1, TANC2, TAOK3, TBC1D2, TBCA, TBCEL, TBL1XR1, TBX18, TBX3, TCEA1, TCEANC2, TCERG1L, TCF4, TEKT2, TENM2, TENM3, TENT5A, TET1, TFAP2A, THBS1, THBS4, THRB, TIAM1, TIGD2, TJP2, TLE1, TLE4, TLL1, TLN2, TMC2, TMEFF2, TMEM106B, TMEM132C, TMEM161B, TMEM167A, TMEM229A, TMEM26, TMPO, TNFSF11, TNFSF14, TNKS, TNKS2, TNNT2, TNS3, TOP1, TOPAZ1, TOX, TOX3, TP63, TPTE2, TRAF3, TRAF3IP2, TRAM1L1, TRAPPC12, TRAPPC9, TRH, TRIM26, TRIM27, TRIM9, TRIP13, TRPM3, TSBP1, TSHZ1, TSLIG3A, TSPAN18, TSPAN8, TTC12, TTC3, TUBA3C, TVP23A, TXNDC16, TXNRD1, UGGT2, UGP2, UGT2B10, UGT8, UNC5D, UQCRFS1, USP22, USP3, VMP1, VPS13B, VPS36, VPS45, VPS50, VPS54, VRK1, VRK2, VWA8, VWC2, WASF3, WBP1L, WDR36, WDR83, WDR83OS, WIPF3, WNK2, WNT8B, WWC1, WWOX, XIRP2, XKR4, XPNPEP1, XRN2, YPEL5, YTHDF3, ZBBX, ZBTB37, ZDHHC17, ZFAND5, ZFP37, ZFP42, ZIC1, ZIC4, ZIM2, ZMYND8, ZNF148, ZNF385D, ZNF391, ZNF516, ZNF821, ZNF831, ZNFX1, ZPBP
Column: 12967_2026_8874_MOESM2_ESM.xlsx-PTSD_LC19_ME_nodes-Node_Name

Genes (50): ADGRL2, ADGRL3, ALK, ANK1, ANK3, AUTS2, BCL11B, BMP4, BMP7, CACNA1A, CDH13, CDH2, CDH9, CSMD1, CTNNA1, CTNNA2, CTNNA3, CTNND1, DLGAP1, DOCK4, EGFR, EPAS1, FGF18, FGF9, FHIT, FOXA2, GNGT1, GRIA1, H2BC11, HLA-DRA, KLF4, MAD2L1, MED1, MTOR, NRP1, NRXN1, PIK3C3, PIK3CB, PLCG2, POU5F1, PPARGC1A, PRKACB, PXDNL, RBFOX1, RPTOR, RUNX1, RYR2, STAT1, SYNE1, THBS1
Column: 12967_2026_8874_MOESM2_ESM.xlsx-Merged_Network_Degree_top50-Node_Name

Genes (107): ACE2, ADCY5, AEBP1, ALB, ALDH3B1, AMHR2, APLF, ARFGEF2, BDNF, BRCA1, BRCA2, BRIP1, BTN2A2, BTNL2, C7, CA10, CACNA1C, CCL2, CD4, CD8A, CDC7, CDKN2A, CDKN2B, COMT, CRH, CRP, CSE1L, CSF2, CXCL10, CXCL8, E2F1, EIF2AK4, EME1, FANCD2, FBXL4, FHIT, GDF2, GRIN1, GRIN2B, HSD17B3, IFNA1, IFNA5, IFNG, IL10, IL17A, IL19, IL1A, IL1B, IL2, IL32, IL4, IL4R, IL5, IL6, IRF1, ITPR3, IVNS1ABP, KCNA4, KIR2DL3, KLRG1, KRAS, LAG3, LIF, MAP2K1, MC2R, MDM4, MLH3, MRAP, MUS81, NLRP3, NLRX1, NNT, NOS2, NR3C1, OLFM4, OSM, PALB2, PALLD, PDLIM7, POLD3, POMC, PSAP, RAB34, RABGAP1L, RABL3, RAD50, RAD9A, RFC5, RNASEL, SLC6A4, SMAD2, SMAD4, SOD2, SP1, STAR, STAT1, STAT4, TAC1, TGFB1, TGFBR1, TLR4, TLR5, TNF, TRPM3, TXNRD2, WWOX, XPA
Column: 12967_2026_8874_MOESM4_ESM.xlsx-nodes-node_name

Genes (72): AGT, ARID4A, ATP5MC3, BRIP1, CACNA1C, CBL, CD4, CDC7, CDKN1C, CDKN2A, COMT, E2F1, EGR1, ENO2, ETF1, FZR1, GNB3, GRIN2B, H2AZ2, HDAC3, HDAC4, HOXA11, HOXA6, IFNA5, IGF2R, IL10, IL4R, IL5, IRF1, ITPA, KCNA4, KMT2C, KRT14, KRT9, LAG3, LIF, LILRB1, LYN, MAP2K1, MAPK11, MAPK12, MRPL23, MYOG, NCAM1, NDUFS8, NOC2L, NOS2, OXA1L, P2RY1, PCBP2, PHB2, PHC2, POLR2I, PPIA, PTPN6, RAD9A, RANBP1, RFC5, RPL37, RPS20, RPS9, SOD2, SP1, STAT1, STAT4, SUPT5H, TIPIN, TP53BP1, TPI1, TXNRD2, XPA, ZDHHC8
Column: 12967_2026_8874_MOESM5_ESM.xlsx-Reactome2024-V1

Genes (68): ARID4A, ATP5MC3, BRIP1, CACNA1C, CBL, CD4, CDC7, CDKN2A, COMT, E2F1, EGR1, EMG1, ENO2, FZR1, GNB3, GRIN2B, H2AZ2, HDAC3, HDAC4, HOXA4, HOXA6, IFNA5, IGF2R, IL10, IL5, IRF1, KCNA4, KMT2C, KRT14, LAG3, LIF, LILRB2, LYN, MAP2K1, MAPK11, MAPK12, MLH3, MRPL23, NCAM1, NDUFS8, OSM, OXA1L, P2RY1, PCBP2, PHC2, POLR2I, PPIA, PTPN6, RAD9A, RANBP1, RFC5, RPL23A, RPL37, RPS13, RPS20, RPS5, RPS9, SOD2, SP1, STAT1, STAT4, SUPT5H, TIPIN, TP53BP1, TPI1, TXNRD2, XPA, ZDHHC8
Column: 12967_2026_8874_MOESM5_ESM.xlsx-Reactome2024-V2

Genes (54): ATP5MC3, BRIP1, CBL, CDC7, CDKN1C, CDKN2A, COMT, E2F1, EGR1, FZR1, GNB3, H2AZ2, HDAC3, HDAC4, HOXA3, IFNA5, IL10, IL4R, IL5, IRF1, KMT2C, KRT19, LAIR1, LILRB4, LYN, MAP2K1, MAPK11, MAPK12, MYOG, NCAM1, NDUFS8, NOC2L, NOS2, OSM, P2RY1, PHC2, POLR2I, PPIA, PTPN6, RAD9A, RANBP1, RFC5, RPL23A, RPL35A, RPS13, RPS20, RPS5, SOD2, SP1, STAT1, STAT4, SUPT5H, TP53BP1, XPA
Column: 12967_2026_8874_MOESM5_ESM.xlsx-Reactome2024-V3

Genes (42): BRIP1, CACNA1C, CBL, CDC7, CDKN1C, CDKN2A, E2F1, EGR1, ETF1, GNB3, H2AZ2, HDAC3, HDAC4, IFNA5, IL5, KMT2C, LAIR1, LIF, MAP2K1, MAPK11, MAPK12, MRPL23, NOC2L, OSM, PHC2, POLR2I, PPIA, PTPN6, RANBP1, RFC5, RPL23A, RPL37, RPS13, RPS20, RPS5, RPS9, SOD2, SP1, STAT1, STAT4, SUPT5H, TP53BP1
Column: 12967_2026_8874_MOESM5_ESM.xlsx-Reactome2024-V4

Genes (41): BRIP1, CD300LF, CD4, CDC7, CDKN1C, CDKN2A, E2F1, ETF1, GNB3, GRIN2B, HDAC3, HDAC4, IFNA5, IGF2R, IL10, IRF1, ITPA, KMT2C, MAP2K1, MAPK11, NCAM1, NOC2L, P2RY1, PCBP2, PHC2, POLR2I, PPIA, PTPN6, RAD9A, RFC5, RPL23A, RPL35A, RPS13, RPS20, RPS5, RPS9, SOD2, SP1, STAT1, TP53BP1, ZDHHC8
Column: 12967_2026_8874_MOESM5_ESM.xlsx-Reactome2024-V5

Genes (35): BRIP1, CBL, CD300LF, E2F1, EGR1, EMG1, ETF1, GNB3, H2AZ2, HDAC3, HDAC4, HOXC4, IGF2R, KLRG1, MAP2K1, NCAM1, NOC2L, NOS2, PCBP2, PPIA, PTPN6, RAD9A, RFC5, RPL23A, RPL35A, RPL37, RPS13, RPS20, RPS5, RPS9, SOD2, SP1, SUPT5H, TPI1, ZDHHC8
Column: 12967_2026_8874_MOESM5_ESM.xlsx-Reactome2024-V6

Genes (25): CBL, CDKN2A, ETF1, FZR1, GNB3, H2AZ2, HDAC3, IGF2R, IL10, IRF1, MAPK11, OXA1L, PCBP2, PHC2, POLR2I, PPIA, PTPN6, RAD9A, RFC5, RPL23A, RPL35A, RPS13, RPS20, RPS5, SP1
Column: 12967_2026_8874_MOESM5_ESM.xlsx-Reactome2024-V7

Genes (24): CBL, CD4, CDKN2A, E2F1, ETF1, H2AZ2, IL10, IL4R, LILRB1, MAP2K1, MAPK11, NOS2, PHB2, POLR2I, RFC5, RPL23A, RPL35A, RPS13, RPS20, RPS5, SOD2, SUPT5H, TP53BP1, ZDHHC8
Column: 12967_2026_8874_MOESM5_ESM.xlsx-Reactome2024-V8

Genes (20): BRIP1, CBL, CD4, FZR1, IFNA5, LIF, LILRB2, MAP2K1, MAPK12, OSM, P2RY1, PHC2, POLR2I, PPIA, RFC5, RPL23A, RPL35A, RPL37, RPS13, RPS20
Column: 12967_2026_8874_MOESM5_ESM.xlsx-Reactome2024-V9

Genes (18): CD300LF, CDKN2A, COMT, E2F1, EGR1, HDAC3, IL4R, LILRB2, LILRB4, MRPL23, PCBP2, PHB2, PPIA, RPL23A, RPL37, RPS20, SUPT5H, ZDHHC8
Column: 12967_2026_8874_MOESM5_ESM.xlsx-Reactome2024-V10

Genes (17): BRIP1, CACNA1C, CBL, CDKN1C, GNB3, HDAC4, IFNA5, IL5, LAIR1, LIF, OSM, PPIA, RPL23A, RPL37, RPS13, RPS9, SOD2
Column: 12967_2026_8874_MOESM5_ESM.xlsx-Reactome2024-V11

Genes (18): ARID4A, ATP5MC3, CACNA1C, CBL, CDKN2A, HOXA4, IFNA5, IRF1, KLRG1, LAIR1, MAP2K1, PHC2, POLR2I, PPIA, RPL37, RPS5, SUPT5H, TP53BP1
Column: 12967_2026_8874_MOESM5_ESM.xlsx-Reactome2024-V12

Genes (17): CD4, CDC7, COMT, EMG1, GRIN2B, HOXA3, IL5, LAIR1, MLH3, NCAM1, NDUFS8, NOS2, RFC5, RPL35A, RPS9, SOD2, TXNRD2
Column: 12967_2026_8874_MOESM5_ESM.xlsx-Reactome2024-V13

Genes (13): AGT, CBL, CDKN2A, ENO2, HDAC3, HOXA6, LYN, NOS2, RPL35A, RPL37, RPS5, SOD2, STAT1
Column: 12967_2026_8874_MOESM5_ESM.xlsx-Reactome2024-V14

Genes (13): CBL, CD4, HDAC3, HDAC4, LYN, MAPK11, MYOG, POLR2I, RAD9A, RPL37, RPS5, RPS9, TXNRD2
Column: 12967_2026_8874_MOESM5_ESM.xlsx-Reactome2024-V15

Genes (12): FZR1, HOXC4, MAP2K1, NOS2, POLR2I, RFC5, RPL35A, RPS20, RPS5, RPS9, STAT1, SUPT5H
Column: 12967_2026_8874_MOESM5_ESM.xlsx-Reactome2024-V16

Genes (11): AGT, CDKN2A, HDAC3, LIF, MAP2K1, OXA1L, PTPN6, RPS13, RPS20, SOD2, STAT4
Column: 12967_2026_8874_MOESM5_ESM.xlsx-Reactome2024-V17

Genes (11): CDC7, FZR1, HDAC4, IFNA5, LAG3, MAPK11, RANBP1, RPL35A, RPS13, RPS5, RPS9
Column: 12967_2026_8874_MOESM5_ESM.xlsx-Reactome2024-V18

Genes (10): HDAC3, IFNA5, MAPK12, NCAM1, POLR2I, PTPN6, RAD9A, RPL35A, RPS20, RPS5
Column: 12967_2026_8874_MOESM5_ESM.xlsx-Reactome2024-V19

Genes (10): ARID4A, COMT, FZR1, IL5, MAP2K1, MAPK11, NOS2, OXA1L, POLR2I, RPS13
Column: 12967_2026_8874_MOESM5_ESM.xlsx-Reactome2024-V20

Genes (6): AGT, COMT, MAPK12, NOS2, RPL35A, RPS20
Column: 12967_2026_8874_MOESM5_ESM.xlsx-Reactome2024-V21

Genes (5): HDAC3, LYN, NCAM1, PCBP2, RPS13
Column: 12967_2026_8874_MOESM5_ESM.xlsx-Reactome2024-V22

Genes (32): CBL, CD4, CDKN2A, E2F1, EGR1, FZR1, GNB3, GRIN2B, HDAC3, HDAC4, HOXA10, IL10, IL4R, IL5, IRF1, KLRG1, KRT14, LIF, LYN, MAP2K1, MAPK11, MAPK12, MYOG, NOS2, OSM, PTPN6, RAD9A, RANBP1, SOD2, SP1, STAT1, STAT4
Column: 12967_2026_8874_MOESM5_ESM.xlsx-NCI_OCT2024-V1

Genes (27): AGT, BRIP1, CBL, CD4, CDKN2A, E2F1, EGR1, GRIN2B, HDAC3, HDAC4, IL10, IL4R, IL5, IRF1, KRT19, LYN, MAP2K1, MAPK11, NOC2L, NOS2, PHB2, PTPN6, RAD9A, SP1, STAT1, TIPIN, TP53BP1
Column: 12967_2026_8874_MOESM5_ESM.xlsx-NCI_OCT2024-V2

Genes (16): CBL, CDKN2A, E2F1, IL10, IL5, IRF1, LIF, LYN, MAP2K1, MAPK11, NCAM1, OSM, PTPN6, RFC5, SP1, STAT1
Column: 12967_2026_8874_MOESM5_ESM.xlsx-NCI_OCT2024-V3

Genes (9): CD4, CDKN2A, IFNA5, IL5, LYN, MAP2K1, MAPK11, PTPN6, SP1
Column: 12967_2026_8874_MOESM5_ESM.xlsx-NCI_OCT2024-V4

Genes (50): AGT, ARID4A, CD300LF, CD4, CDC7, CDKN1C, CDKN2A, EGR1, ENO2, H2AZ2, HDAC4, HOXA10, HOXA3, HOXA5, HOXA6, HOXA9, HOXC6, IL10, IL4R, IL5, IRF1, KLRG1, KRT14, KRT19, LAG3, LAIR1, LIF, LILRB1, LILRB2, LILRB4, LYN, MRPL23, MYOG, NCAM1, NDUFS8, NOS2, OSM, PHB2, POLR2I, PPIA, RANBP1, RC3H1, RPS13, RPS20, RPS5, SOD2, STAT1, STAT4, TPI1, ZDHHC8
Column: 12967_2026_8874_MOESM5_ESM.xlsx-CellMarker2024-V1

Genes (38): AGT, ARID4A, CD4, CDKN1C, CDKN2A, COMT, ENO2, FZR1, GRIN2B, HOXA3, HOXA5, HOXA9, HOXC9, IL10, IL5, IRF1, KLRG1, KRT14, KRT19, LAG3, LAIR1, LIF, LILRB1, LILRB4, LYN, MAPK12, NCAM1, OSM, OXA1L, P2RY1, PTPN6, RANBP1, RPL37, RPS5, SOD2, STAT1, STAT4, SUPT5H
Column: 12967_2026_8874_MOESM5_ESM.xlsx-CellMarker2024-V2

Genes (22): ARID4A, CD4, CDKN1C, COMT, HOXA5, IL10, KLRG1, KMT2C, KRT19, LAG3, LAIR1, LILRB2, NCAM1, NOS2, PHC2, PTPN6, RPL37, SOD2, STAT1, TIPIN, TPI1, XPA
Column: 12967_2026_8874_MOESM5_ESM.xlsx-CellMarker2024-V3

Genes (13): ARID4A, CDKN1C, EGR1, ENO2, HOXC9, LAIR1, LILRB1, LILRB4, NCAM1, OSM, PTPN6, RPL35A, RPS13
Column: 12967_2026_8874_MOESM5_ESM.xlsx-CellMarker2024-V4

Genes (8): ARID4A, IGF2R, LILRB2, LILRB4, PTPN6, RAD9A, RPL23A, RPS9
Column: 12967_2026_8874_MOESM5_ESM.xlsx-CellMarker2024-V5

Genes (9): CACNA1C, IRF1, LAIR1, LILRB1, LILRB4, OXA1L, RPS13, RPS5, SOD2
Column: 12967_2026_8874_MOESM5_ESM.xlsx-CellMarker2024-V6

Genes (7): ARID4A, CD300LF, CD4, IL4R, LAIR1, OSM, RPL35A
Column: 12967_2026_8874_MOESM5_ESM.xlsx-CellMarker2024-V7

Paper: PMC13540934 (part 2 of 2)
